Paper: PMC7536824
Source: Rummagene, which extracts columns of genes from supplementary tables. Genes are given as human symbols even where the study used another organism, and not in the table's order.

Column: LSA-2020-00893_TableS3.docx-0-Ab_beads_code
Genes (19): ANPEP, CD14, CD19, CD33, CD34, CD38, CD47, CD7, FCGR1A, FUT4, IL3RA, IL7R, MME, NCAM1, PECAM1, PROM1, PTPRC, TFRC, THY1

Column: LSA-2020-00893_TableS1.xlsx-Suppl_Fig_2C_Heatmap-gene_name
Genes (46): ACVRL1, AGGF1, AMOT, ANG, ANGPTL3, ANGPTL4, ATP5IF1, BTG1, C1GALT1, CANX, CDH13, CHRNA7, COL4A2, COL4A3, EGF, EMCN, EPGN, ERAP1, FOXO4, HTATIP2, IL17F, IL18, MYH9, NF1, NOTCH4, NPPB, NPR1, NUCLEOLIN, PF4, PLG, PML, PROK2, RHOB, RNH1, ROBO4, RUNX1, SCG2, SERPINF1, SHH, SPHK1, SPINK5, STAB1, TGFB2, THY1, TNNI3, VEGFA
